Gene lists read by software from the paper's tables and supplementary files (Rummagene). Names were converted to human gene symbols, whatever the organism studied; row order is not kept.

Genes (8): MYF5, CEBPB, PDGFRA, ITGB1, NCAM1, MYOD1, PAX7, ACTB
Column: foods-14-00678.nxml-Table_1-Primer

Paper: PMC11854258
